Paper: PMC10257313
Gene lists read by software from the paper's tables and supplementary files (Rummagene). Names were converted to human gene symbols, whatever the organism studied; row order is not kept.

Column: 13046_2023_2718_MOESM1_ESM.docx-2-Gene
Caption: Department of Surgery and Transplantation, IRCCS Azienda Ospedaliero-Universitaria of Bologna (local ethics committee approval: **1**)  Additional file 1. Supplementary Tables
Genes (11): HIF1A G6PD FASN LPIN1 CS ETFDH HAO2 GAPDH ALDOA SLC2A1 PPARGC1A

Column: 13046_2023_2718_MOESM1_ESM.docx-5-GENE_SYMBOL
Caption: Department of Surgery and Transplantation, IRCCS Azienda Ospedaliero-Universitaria of Bologna (local ethics committee approval: **1**)  Additional file 1. Supplementary Tables
Genes (143): PPP1R3B SNED1 KMO ABHD15 DMGDH AGMO FABP1 RAPGEF4 G6PC1 ST6GAL1 SORL1 SRD5A1 TTC39B LCA5 PAH ATOH8 APOA5 ECHDC3 FMO2 CYB5A TAT ANG NFIA SLC25A25 EHD3 RSPO3 CD5L DUSP1 PELI2 SLC25A47 INSIG2 DIXDC1 NADK2 ANTXR2 EXPH5 SLC6A12 CMYA5 TSKU SULT2A1 ENPEP DPYD PNPLA7 CLDN1 ST3GAL6 ACADM TAPT1 MBL2 IL33 LONP2 AR PTPRB ACBD4 BBOX1 ACSM3 AVPR1A TCAIM LRAT GDF2 FCN1 NIPAL1 PANK1 SLC66A2 RNF144B IL18R1 TCF21 CXCL12 PPM1K GLYAT SLC25A16 SFXN2 IL1R1 IGF1 XKR4 FAHD2A PDGFC ABAT SEMA3D PLG PTGR3 F9 HAND2 LCAT CLEC1B ACVR1C CALN1 ZFYVE21 TDO2 NEGR1 GRAMD1C SOCS2 GRHPR BDH1 ADHFE1 COLEC10 RNF125 TIMD4 SLC25A13 NMRK1 KYNU BCKDHB CP LRRC4C CD274 CD163 IDO2 BCO2 SC5D C1S PROS1 CMBL MCC AGXT CELF2 NAALADL2 SIRT3 SLC16A10 HYCC2 PDK4 TGFBR3 CTH TTPA RCAN1 ACACB STEAP4 HGF RCL1 KLF9 BCHE S1PR1 CBS GNE NRXN1 PIK3R1 GPR146 GHR OTC HADH ALDH2 ANGPTL3 LIPC SLC7A2 CREM RMDN2

Column: 13046_2023_2718_MOESM1_ESM.docx-6-Gene_Symbol
Caption: Department of Surgery and Transplantation, IRCCS Azienda Ospedaliero-Universitaria of Bologna (local ethics committee approval: **1**)  Additional file 1. Supplementary Tables
Genes (48): PPM1K ACADM ACACB CMBL BDH1 LRAT GLYAT PAH CYB5A SLC25A16 OTC ALDH2 ADHFE1 DPYD ST3GAL6 BCHE CBS PNPLA7 TAT PIK3R1 AGXT SLC6A12 PDK4 G6PC1 RAPGEF4 LIPC SC5D GRHPR BBOX1 SULT2A1 KYNU INSIG2 SRD5A1 DMGDH TDO2 CTH IDO2 FABP1 HADH APOA5 FMO2 BCKDHB BCO2 SLC25A13 PANK1 LCAT KMO AGMO

Column: 13046_2023_2718_MOESM1_ESM.docx-7-Symbol
Caption: Department of Surgery and Transplantation, IRCCS Azienda Ospedaliero-Universitaria of Bologna (local ethics committee approval: **1**)  Additional file 1. Supplementary Tables
Genes (52): NDUFA8 COX4I2 MCEE NDUFAF1 COX6A1 HSD17B10 NDUFA7 SURF1 TMEM70 EHHADH UQCRQ COX15 ACSM1 DECR1 SCP2 TACO1 NDUFA1 FDX1 NDUFS7 THEM5 COA3 ECSIT HINT2 COA5 FDXR CRAT NDUFS4 AIFM1 ECI1 GPAT2 NDUFC1 COX18 UQCR10 COXFA4 ACSM2B NDUFS2 SDHC ATP5PD ACSL1 COX6C SDHD MECR CHPT1 HSD17B4 CYP11A1 UQCRC1 HADH LYPLAL1 PRDX6 CBR4 CMC1 ACACB
